Paper: PMC7181726
Source: Rummagene, which extracts columns of genes from supplementary tables. Genes are given as human symbols even where the study used another organism, and not in the table's order.

Column: 41467_2020_15743_MOESM5_ESM.xlsx-IPF_human_tissue_significant_pr-Symbol
Caption: Supplementary Data 2
Genes (308): ABCA3, ABHD10, ABLIM1, ACAA1, ACE, ACSL1, ACTL6A, ACTN1, ADIRF, AFDN, AGER, AGRN, AK1, AK4, ALDH1A1, ALDH1B1, ALDH2, ANK1, ANXA3, APOB, AQP4, ARL8A, ARRB1, ASL, ASPN, ATP13A1, ATP1B1, ATP2A2, B2M, BANF1, BCAM, BKGD, BPGM, BPIFB1, BST2, BTK, C1QB, C1orf116, C1orf198, CA3, CA4, CALD1, CALU, CAMP, CAT, CAV1, CAVIN1, CAVIN2, CBX1, CCAR1, CD109, CD163, CD36, CD38, CD47, CD55, CDH1, CGN, CKAP4, CLDN18, CLIC2, CLIC3, CLIC5, CMA1, CNN1, CNPY2, CNPY3, COL14A1, COL15A1, COL1A1, COL3A1, COL4A1, COL4A2, COL4A3, COL4A5, COMP, CPA3, CRELD2, CRIP1, CROCC2, CTNNA1, CTNNB1, CTNND1, CTSG, CUTA, CYB5A, DAG1, DCN, DDOST, DES, DMD, ECI1, EHD1, EHD3, EHD4, EMILIN1, EML1, ENPEP, EPB41, EPB41L5, EPS8L2, ESAM, EVPL, F11R, F13A1, FABP3, FABP5, FASN, FAU, FBLN2, FBLN5, FBN1, FDPS, FDXR, FERMT2, FHL2, FKBP11, FKBP2, FLNB, FLNC, FN3K, FNDC3A, FOLR1, FOLR2, FUCA1, GAPDH, GBE1, GGT5, GLG1, GMPPA, GNA13, GPD1L, GPRC5A, GYS1, HDLBP, HINT3, HLA-DRA, HSD17B4, HSP90B1, HSPA12B, HSPA5, HYOU1, ICAM1, IMPDH2, ITGA1, ITGA3, ITGB4, JCHAIN, KANK3, KIAA1217, LAMA3, LAMA5, LAMB3, LAMC2, LANCL1, LDHA, LGALS1, LGMN, LIMCH1, LMAN1, LMCD1, LMO7, LMOD1, LPP, LTA4H, LTBP4, LYZ, MACF1, MANF, MAOA, MAP1B, MAP2, ME2, MFAP2, MFAP5, MICAL1, MIF, MMP9, MMRN2, MTCH1, MTM1, MYH11, MYH14, MYL9, MYO1B, MYO1C, MYO1G, MZB1, NAE1, NDRG1, NDUFA13, NEBL, NEO1, NEXN, NHERF2, NIBAN2, NPNT, NQO2, NT5E, NUBP1, NUCB2, OGN, PA2G4, PABPC4, PALLD, PALM2AKAP2, PAPSS2, PCNA, PCOLCE, PCYOX1, PDIA4, PDIA6, PDLIM2, PDLIM3, PDLIM7, PDXK, PECAM1, PELP1, PGM1, PKM, PLA2G2A, PODXL, POR, POSTN, PPL, PRDX4, PRDX6, PUDP, PXN, QPRT, RALA, RARRES2, RASIP1, RAVER1, RCN1, RDX, RELA, RPL10, RPL27, RPL3, RPL35, RPL36, RPL38, RPL6, RPLP1, RPS13, RPS24, RPS7, RRAS, RRBP1, RTRAF, S100A13, SCEL, SCP2, SEC61B, SELENBP1, SERPINA3, SERPINF1, SERPINH1, SFTPA2, SFTPC, SFTPD, SLC25A24, SLC2A1, SMTN, SNCA, SND1, SNTB1, SPCS2, SPTB, SQOR, SRPRB, SSC5D, SSR1, STAB1, STOM, STX7, SUB1, SULT1A1, SUSD2, SYNM, SYNPO2, TACSTD2, TAGLN, TGFBI, THY1, TIMP3, TINAGL1, TJP1, TJP2, TMED5, TMEM109, TNC, TNS3, TOM1L2, TPM1, TUBB2A, TXNDC5, UTRN, VAMP3, VCAN, VPS16, VPS26C, VWA1, WFDC2, YES1, YWHAH, ZNF185
